Paper: PMC7603519
Source: Rummagene, which extracts columns of genes from supplementary tables. Genes are given as human symbols even where the study used another organism, and not in the table's order.

Column: 41438_2020_395_MOESM2_ESM.xlsx-Supplementary_data_S2-Supplementary_data_S2_Average_values_of_the_morphological_characterization_of_the_eight_accessions_resequenced_in_this_study; 41438_2020_395_MOESM14_ESM.xlsx-Sw5-Accesion; 41438_2020_395_MOESM9_ESM.xlsx-Supplementary_data_S9-Unnamed_2
Caption: accessions tested displayed a great variation for most of the recorded traits (Supplementary Data **S2**)  Supplementary Data S1rev
Genes (5): MCHR1, SP1, SP2, SP3, SP4
